Source: Rummagene, which extracts columns of genes from supplementary tables. Genes are given as human symbols even where the study used another organism, and not in the table's order.

Genes (11): CD36 CPT2 FABP4 LPL PDE3B PDK4 PNPLA2 SCD TBP UCP1 UCP2
Column: NIHMS897816-supplement-3.xlsx-Sheet1-Supplemental_Table_3_Real-time_qPCR_primer_sequences

Paper: PMC5803459
